Gene lists read by software from the paper's tables and supplementary files (Rummagene). Names were converted to human gene symbols, whatever the organism studied; row order is not kept.

Genes (10): BBS9, C12orf57, C4A, C5, C6, C7, C9, NUCLEOLIN, PLAC8, TBL1XR1
Column: main.nxml--Ci
Caption: This analysis is illustrated in Fig. 3, Table 13, and **Table 14**  The variation of the rank for each of the barriers in Scenarios 13 to 23C1C2C3C4C5C6C7C8C9C10C11C12C13C14C15C16C17C18C19C20C21C22C23

Genes (13): BBS9, C12orf57, C2, C3, C4A, C5, C6, C7, C9, NUCLEOLIN, PLAC8, SUPT20H, TBL1XR1
Column: main.nxml--Criteria

Genes (12): BBS9, C12orf57, C3, C4A, C5, C6, C7, C9, NUCLEOLIN, PLAC8, SUPT20H, TBL1XR1
Column: main.nxml--Aggregated_ROW

Paper: PMC10205502
